Paper: PMC3879060
Gene lists read by software from the paper's tables and supplementary files (Rummagene). Names were converted to human gene symbols, whatever the organism studied; row order is not kept.

Column: 1471-2164-14-865-S1.doc-1-Gene_Symbol
Caption: we generated the union of SNP sets for all combinations of metabolites (Additional file **1**)  Additional file 1S1. Rules to generate Metabolite-Gene sets. S2. Taverna workflow management system. Figure S1. Snapshot of the Taverna workbench which consists of three panels as pointed to in the figure. Table S3. SNP set generated for ratios of metabolites. S4. Compounds filtered for the Kegg:Reaction Scheme. Table S5. Metabolite specific break-up of the performance of database:interrogation schemes. Table S6. Best case associations of loci with phosphatidylcholines in the Illig et al and Demirkan et al datasets. Table S7. Pleiotropic effect for phosphatidylcholines at select loci  Click here for file
Genes (57): AADAC, ACOT1, ACSL1, ADCY8, ADCY9, ADH7, ADPRM, AGPAT1, AHCYL2, ATP8A1, ATP8A2, ATP8B4, BAAT, CACNA1C, CBS, CERS4, CNR1, DGKQ, ENPP2, GABRB1, GABRB2, GABRR3, GNB4, GNGT1, GPAM, HSD17B12, KCNJ3, KCNJ6, KMT2A, LRAT, MBOAT1, MOGAT1, PECR, PLA2G4E, PLA2G7, PLCB1, PLD1, PLD2, PLPP4, PNLIP, PNLIPRP1, PNPLA6, PPT2, PRKCA, PRKCB, PTDSS1, PTGIS, RBP4, RLBP1, SCD, SLC27A6, SLC32A1, SOAT1, SOAT2, SPTLC3, TECR, XYLT1

Column: 1471-2164-14-865-S1.doc-2-Gene_Symbol
Genes (9): ADCY8, CBS, GABRB2, GPAM, HSD17B12, LRAT, PLCB1, PNPLA6, SOAT1
